Paper: PMC11393459
Gene lists read by software from the paper's tables and supplementary files (Rummagene). Names were converted to human gene symbols, whatever the organism studied; row order is not kept.

Column: 41467_2024_52236_MOESM1_ESM.pdf-0-CAST; 41467_2024_52236_MOESM1_ESM.pdf-0-CAST_1
Genes (6): CGA, FIG4, GRK5, TRHR, UNCX, ZNF462

Column: 41467_2024_52236_MOESM2_ESM.pdf-2-INPP5B
Genes (23): ABO, ATXN2L, CEP128, DET1, DIO1, FOXE1, GLIS3, HMGA2, IGFBP5, INSR, LHX3, MAF, NFIA, NR3C2, NRG1, PDE10A, PDE8B, PTP4A1, SERPINA7, SLCO1B3, TNS1, VAV3, VEGFA

Column: 41467_2024_52236_MOESM2_ESM.pdf-3-Locus; 41467_2024_52236_MOESM4_ESM.xlsx-Supplementary_Data8-Unnamed_1; 41467_2024_52236_MOESM4_ESM.xlsx-Supplementary_Data9-Unnamed_1
Genes (25): ABO, ATXN2L, CAPZB, CEP128, DET1, DIO1, FOXE1, GLIS3, HMGA2, IGFBP5, INPP5B, INSR, LHX3, MAF, NFIA, NR3C2, NRG1, PDE10A, PDE8B, PTP4A1, SERPINA7, SLCO1B3, TNS1, VAV3, VEGFA

Column: 41467_2024_52236_MOESM4_ESM.xlsx-Supplementary_Data2-Unnamed_3; 41467_2024_52236_MOESM4_ESM.xlsx-Supplementary_Data15-Unnamed_2
Genes (58): ABO, AKT1, B4GALNT3, CAPZB, CAST, CEP128, CGA, DET1, DIO2, DIO3, FGF10, FIG4, FOXE1, GLIS3, GNAS, GRK5, HES1, HMGA2, HNRNPA3, IGF1, IGF2BP2, IGFBP5, INSR, KIAA1217, LDLRAD1, MAF, MAGED2, MBIP, METTL15, NEK6, NFIA, NKX2-3, NOSTRIN, NR3C2, NRG1, PCBP1, PDCL2, PDE10A, PDE8B, PPARG, PTP4A1, QSOX2, RAB20, RRP15, SCNN1B, SERPINA7, SGF29, SLCO1B1, SNX7, TNS1, TRH, TRHR, UNCX, VAV3, VEGFA, XPA, ZFP36L2, ZNF462

Column: 41467_2024_52236_MOESM4_ESM.xlsx-Supplementary_Data3-Unnamed_1
Genes (68): ABO, ADGRD2, AHI1, C1QTNF6, CD69, CEP128, CGA, CLNK, CTLA4, DET1, DIO3, EGR2, FAM76B, FCRL3, FOXA2, GAPVD1, GLIS3, GPR174, GPX6, H2BC13, H2BC8, HBS1L, HMGA2, IFT81, IGF1, IGFBP5, IRF4, LDLRAD1, LHX3, LPP, MAF, MBIP, MICOS10, NFIA, NKX2-3, NOSTRIN, NR3C2, NRG1, PANX1, PCBP1, PDE10A, PDE8B, POU5F1B, PTPN2, PTTG1, RAD51B, RNASET2, RTP5, SF3A3, SIK3, SLC10A6, SLC25A37, SLCO1B3, SPRY1, STAT4, SUOX, TCF7, TFR2, TGFB2, TIMP4, TLR3, TNS1, TRHR, VANGL2, VAV3, VEGFA, XPA, ZNF385C

Column: 41467_2024_52236_MOESM4_ESM.xlsx-Supplementary_Data4-Unnamed_2
Genes (84): ABO, ADGRD2, AHI1, C1QTNF6, CAST, CD69, CD83, CEP128, CGA, CLNK, CTLA4, DET1, DIO3, EGR2, FAM76B, FCRL3, FGF10, FIG4, FOXA2, GAPVD1, GLIS3, GPR174, GPX6, GRK5, H2BC13, H2BC8, HBS1L, HNRNPA3, IFT81, IGF1, IGFBP5, IRF4, LDLRAD1, LHX3, LPP, LYZL2, MAF, MAGED2, MBIP, METTL15, MICOS10, NFIA, NKX2-3, NOSTRIN, NR3C2, NRG1, PANX1, PCBP1, PDCL2, PDE10A, PDE8B, POU5F1B, PTPN2, PTTG1, RAD51B, RNASET2, RRP15, RTP5, SF3A3, SGF29, SIK3, SLC10A6, SLC25A37, SLCO1B3, SNX7, SPRY1, STAT4, SUOX, TCF7, TFR2, TGFB2, TIAM1, TIMP4, TLR3, TNS1, TRH, TRHR, UNCX, VANGL2, VAV3, VEGFA, XPA, ZNF385C, ZNF462

Column: 41467_2024_52236_MOESM4_ESM.xlsx-Supplementary_Data4-Unnamed_16
Genes (444): ABCC9, ABI2, ABO, ACACB, ACAD10, ACAD9, ACOT11, ADD2, ADGRD2, ADO, AEN, AFF1, AHI1, AK3, AK8, AK9, AKR7A3, AKR7L, ALDH4A1, ALDH8A1, ALG1L2, ANKRD50, ANKRD9, APOL2, APOL4, ARG2, ARHGAP10, ARHGAP12, ARHGAP24, ARHGEF11, ARMC2, ARPC5L, ASPRV1, ATP10B, ATP1A4, ATP6V1D, B3GALT1, BACE1, BAIAP2L2, BBS12, BDNF, BEGAIN, BIN3, BKGD, BLOC1S2, BLTP1, BMPR2, BRWD3, BSND, BTN2A2, BTN3A2, C1QTNF2, C1QTNF6, C4orf36, C5orf34, C6orf118, C8orf58, CABCOCO1, CACUL1, CAMK2N1, CAMLG, CAND2, CAPZB, CARD10, CARF, CCAR2, CCDC82, CCL28, CCNA2, CCNJL, CCR6, CD164, CD1D, CD28, CD5L, CD83, CD93, CDC37L1, CDYL2, CEP128, CEP192, CEP43, CEP57, CFAP206, CHMP7, CHPT1, CLDN8, CLEC12A, CLEC4F, CLN3, CLNK, CLOCK, CNTNAP1, COL26A1, CORO2A, CRABP2, CRHBP, CSTL1, CTLA4, CUX2, CWF19L1, CYP2J2, CYP4V2, CZIB, D2HGDH, DCLK2, DDO, DDX31, DENND1A, DET1, DHRS9, DHX58, DIO2, DNALI1, DNLZ, DNMBP, DPYD, DRD5, EBAG9, EEIG2, EIF3E, ELFN2, EMC1, EMC2, ENTPD4, ENY2, EPCIP, EPRS1, ERAP2, EXOC2, F2R, F2RL1, F2RL2, FABP6, FAM117B, FAM149A, FAM216A, FAM76B, FARP2, FASTKD1, FCRL1, FCRL2, FCRL3, FCRL5, FGF2, FHL3, FOXE1, FOXN4, FOXRED2, FSTL4, G6PC2, GAPVD1, GFOD1, GLIS1, GLS, GLTP, GNMT, GOLGA1, GPBAR1, GPHN, GPN3, GPR174, GTF2A1, H3C6, HAPLN3, HBS1L, HDGF, HEPHL1, HIBCH, HMCES, HOXD8, HS3ST1, HSD17B11, HSD17B13, HSPA4, HTR6, HUNK, IBSP, ICA1L, IFT122, IFT70A, IFT81, IGFBP2, IL27, INPP1, INPP5B, ISG20, ITM2A, JADE2, JCAD, KANK4, KCTD10, KDR, KIAA2012, KIF25, KIF5B, KLKB1, KRTAP8-1, L1TD1, LCN1, LCN12, LCN15, LCN8, LGALS2, LIN7C, LNPK, LRATD2, LRP2BP, LRP8, LRRC71, MAB21L4, MAF, MAGED2, MAGEH1, MAP3K8, MAPKAP1, MCUR1, METTL15, METTL25B, MFGE8, MFSD6, MIS18A, MKRN2, MKRN2OS, MMAB, MNDA, MOK, MOSPD3, MPC1, MRE11, MROH7, MRPL24, MRPS30, MTX2, MUL1, MYC, MYO1B, MYO1H, NABP1, NAGK, NANS, NAPB, NBDY, NBEAL1, NDUFS5, NEK11, NEK6, NEMP2, NFE2L2, NFU1, NKX2-6, NNT, NOSTRIN, NR3C2, NRG1, NT5C3B, NTNG1, NTRK3, NUDCD1, NUDT6, NUDT9, OLFML2A, OR2B8, OSBPL6, OTUD3, PAEP, PAH, PAIP1, PARD3B, PATJ, PBX3, PDE10A, PDE11A, PDE3A, PDE8B, PEAR1, PEBP4, PEX6, PHOSPHO2, PICK1, PIGH, PILRA, PILRB, PITX1, PKHD1L1, PLA2G2A, PLEK2, PLEKHH1, PLPP6, PLPPR4, PLPPR5, PMF1, PMPCA, POFUT3, POLG, POU5F1B, PPARG, PPP2R3C, PPP6C, PRCC, PRMT6, PRORP, PRR18, PSMA6, PSMB7, PTPN13, PTTG1, PYROXD1, RAB43, RABEPK, RAD23B, RALGAPA1, RANBP9, RCL1, RECQL, REEP3, RIC1, RNASET2, RNF182, RPS26, RPS6KA2, RRP15, RSPO2, RTKN2, RTP2, RTP4, SARDH, SCAI, SEC31B, SEL1L, SF3A3, SFT2D1, SFXN4, SH2B3, SH2D2A, SHROOM1, SIRT5, SLAMF8, SLC10A6, SLC1A1, SLC1A7, SLC22A16, SLC25A24, SLC25A37, SLC29A1, SLC2A9, SLC35A1, SLC66A1, SLCO1B3, SLCO1C1, SLU7, SMCO4, SMIM8, SMPD2, SNRNP27, SNX7, SOD1, SORBS3, SPACA1, SPATA6L, SPC25, SPIRE1, SPTA1, SPX, SRD5A3, SSTR4, STAT4, STON2, SULT1A2, SUPT3H, SURF1, SURF6, SVIL, SYBU, SYN2, TAF9B, TAMM41, TBC1D2, TBC1D7, TBCA, TBX22, TCEANC2, TEX261, TGFA, TIAM1, TICRR, TIMCC, TIMP4, TM2D1, TMBIM1, TMEM165, TMEM229B, TMEM61, TMEM63B, TMEM74, TNFRSF10A, TNFRSF10B, TNFRSF10C, TPRG1, TRIM27, TRIM4, TRIOBP, TRMO, TRO, TSEN2, TSHR, TTC1, TTC4, TTLL2, TUFM, TXNDC15, UAP1L1, UBE3B, UBR4, UFSP2, URB1, UTP11, VAV3, VDAC1, VPS29, WASF1, WASHC3, WDR1, WDR12, WDR41, WDR5, WWOX, XRCC5, XTBD1, ZBED8, ZBTB24, ZEB1, ZKSCAN3, ZNF322, ZNF365, ZNF391, ZNF438, ZNF462, ZNF518B, ZNF839, ZPR1, ZSCAN23, ZSCAN26, ZSCAN31

Column: 41467_2024_52236_MOESM4_ESM.xlsx-Supplementary_Data6-Unnamed_2; 41467_2024_52236_MOESM4_ESM.xlsx-Supplementary_Data7-Unnamed_2
Genes (11): CAPZB, CEP128, DET1, FOXE1, GLIS3, IGFBP5, MAF, MBIP, PDE8B, VEGFA, XPA

Column: 41467_2024_52236_MOESM4_ESM.xlsx-Supplementary_Data10-Unnamed_4
Genes (29): ABO, ADGRD2, CEP128, DET1, DIO3, FOXA2, GAPVD1, GLIS3, IGFBP5, LDLRAD1, LHX3, MAF, MBIP, MICOS10, NFIA, NKX2-3, NOSTRIN, NR3C2, NRG1, PCBP1, PDE10A, PDE8B, SLCO1B3, SPRY1, TIMP4, TNS1, VAV3, VEGFA, XPA

Column: 41467_2024_52236_MOESM4_ESM.xlsx-Supplementary_Data11-Unnamed_4; 41467_2024_52236_MOESM4_ESM.xlsx-Supplementary_Data12-Unnamed_4
Genes (44): AHI1, ATXN2, BACH2, C1QTNF6, CBLB, CD69, CD83, CLNK, CTLA4, EGR2, FAM76B, FCRL3, GPR174, GPX6, H2BC13, H2BC8, HBS1L, IFT81, IRF4, LPP, LYZL2, MAF, PANX1, POU5F1B, PTPN2, PTTG1, RAD51B, RNASET2, RTP5, SF3A3, SIK3, SLC10A6, SLC25A37, STAT4, SUOX, TCF7, TFR2, TGFB2, TIAM1, TLR3, TPO, VANGL2, VAV3, ZNF385C

Column: 41467_2024_52236_MOESM4_ESM.xlsx-Supplementary_Data13-Unnamed_4
Genes (33): ATXN2, BACH2, C1QTNF6, CD69, CLNK, CTLA4, EGR2, FAM76B, FCRL3, GPR174, GPX6, H2BC13, H2BC8, HBS1L, IFT81, IRF4, LPP, MAF, POU5F1B, PTPN2, RNASET2, SIK3, SLC10A6, SLC25A37, SUOX, TCF7, TGFB2, TIAM1, TLR3, TPO, VANGL2, VAV3, ZNF385C
